Paper: PMC8636487
Source: Rummagene, which extracts columns of genes from supplementary tables. Genes are given as human symbols even where the study used another organism, and not in the table's order.

Column: 41598_2021_Article_2631.nxml--Gene
Caption: We also identified associations with central SD-OCT measurements (Table **2**)  Significant associations between central SD-OCT measurements and AMD variantspCFHCFIPBX2PILRAARMS2BLOC1S1-RDH5RAD51BNPLOC4-TSPAN10C3
Genes (7): C3, PBX2, RAD51B, PILRA, ARMS2, CFH, CFI

Column: 41598_2021_2631_MOESM1_ESM.docx-2-3
Caption: regarding the demographic characteristics of the study subjects can be found in Supplementary Table **S1**  Supplementary Information
Genes (31): CNN2, TGFBR1, RAD51B, APOE, CFI, SPEF2, CFH, C3, SLC16A8, RORB, ACAD10, COL4A3, CTRB2, CIMIP1, B3GLCT, CETP, COL8A1, SYN3, PBX2, KMT2E, TRPM3, ARMS2, C9, LIPC, ARHGAP21, ADAMTS9, ABCA1, PILRA, VEGFA, TNFRSF10A, TMEM97
